Paper: PMC10874052
Source: Rummagene, which extracts columns of genes from supplementary tables. Genes are given as human symbols even where the study used another organism, and not in the table's order.

Column: 12864_2024_10090_MOESM1_ESM.docx-5-Gene
Genes (18): ATF2, PRDM2, SRCAP, KMT2D, ZNF665, LRRFIP1, CHD8, MLF2, KMT2C, PCGF5, SP1, EBF1, LCOR, FOXN2, KMT2A, GTF3C1, SETDB1, JMJD1C

Column: 12864_2024_10090_MOESM1_ESM.docx-6-Gene
Genes (49): MED12L, BICRAL, CBX7, CUX1, WIZ, ASH1L, MED24, GTF2IRD2, EZH1, SOX6, ATF7, ETV5, ZNF25, HDAC7, NCOA5, NCOA1, NFKB2, FOXO3, TEAD1, ZNF507, HIVEP2, NCOA2, NFKBIE, ZNF652, TRERF1, FOXP4, NFIB, ARID4B, ZNF384, ZNF292, CREBBP, TCF4, ZNF777, ZKSCAN7, NFAT5, MLLT10, NR1D1, CBX5, KDM5C, MED23, ZNF148, PCGF2, ZSCAN20, JADE2, DBP, ZBTB14, NFIC, BPTF, GLI3
